Paper: PMC6339326
Gene lists read by software from the paper's tables and supplementary files (Rummagene). Names were converted to human gene symbols, whatever the organism studied; row order is not kept.

Column: 12881_2019_753_MOESM1_ESM.xlsx-Sheet1-Supplementary_Table_1_A_list_of_screened_genes
Caption: A total of 396 genes (Additional file **1**)  Table S1. A list of screened genes. (XLSX 18 kb)
Genes (129): CALM2, DPM1, CALM3, GBA1, CC2D2A, GBE1, DNAJC19, GAA, HARS2, FAH, CYP27A1, DNM1L, COQ9, BSCL2, HAMP, DGUOK, ETFB, ATPAF2, GFM1, BCKDHB, HFE, ABCG8, COG6, DHCR7, AUH, ARG1, COG4, FBXL4, ASL, GALE, COG5, BAAT, ACOX1, AGL, GYG1, ACAD9, HADHB, ACADM, ALG8, ATP5F1A, EARS2, CPT1A, DBT, AIFM1, ABCB11, FECH, HADHA, GLUD1, HBB, DOLK, ETHE1, COG7, FH, FBP1, COX6A1, ALDOB, ALG12, ATP5F1E, COX6B1, BCS1L, APTX, CASP10, GALK1, AARS2, COQ8A, DARS2, COX4I2, DPM3, ASS1, MTRFR, ACAT1, AKR1D1, ALG6, B4GALT1, COX10, AGPS, GCK, ALG9, ABCC8, GNE, COX15, COG1, GNPAT, ABCC2, DLD, AGXT, FASLG, ATP8B1, ATP7B, CPT2, GFM2, DLAT, CALM1, FARS2, AGPAT2, ALAS2, ACADVL, ETFA, DDOST, CYP7B1, ALG11, COQ2, CDAN1, AMACR, ETFDH, ALG13, VIPAS39, BCKDHA, GYS2, ALG3, HADH, CPS1, DPAGT1, APOE, CFTR, FOXRED1, CLDN1, ABCG5, ALG2, FAS, COG8, BTD, CYP7A1, ATP6V0A2, ABCB4, FASTKD2, GALT, GYS1, G6PC1

Column: 12881_2019_753_MOESM1_ESM.xlsx-Sheet1-Unnamed_2
Caption: A total of 396 genes (Additional file **1**)  Table S1. A list of screened genes. (XLSX 18 kb)
Genes (132): HMBS, PEX6, PC, MRPL3, HNF4A, NDUFAF1, NAGS, PUS1, MMUT, NR1H4, PEX12, MKS1, IVD, NDUFS8, PHKA1, INSR, PEX3, POMC, PDHB, PEX16, PEX5, MMAA, MPI, NDUFS4, LDHA, IFT122, PHKG2, LPL, NPC2, MMACHC, LIPA, NOTCH2, PDSS2, NDUFV1, NGLY1, HMGCL, NDUFA1, PHKB, PMM2, HSD3B7, PEX13, PEX14, PCCB, MPDU1, NBAS, PRKCSH, HMGCS2, MTRR, RRM2B, PGM1, PEX10, OPA1, MFN2, LRPPRC, NUBPL, JAG1, MPV17, MTO1, MRPS16, NDUFA2, NDUFA13, PEX1, PEX11B, KARS1, HNF1B, NDUFS7, PDHA1, PCCA, MOGS, MGAT2, RARS2, PEX2, SCO2, NDUFV2, INVS, LMBRD1, LAMP2, NDUFA11, PDSS1, PKHD1, ISCU, MMAB, RFT1, MCCC1, MTFMT, LRP5, NPHP3, POLG, MRPL44, NDUFS6, SCO1, PEX26, NPHP4, MCCC2, NDUFS3, OTC, PGAM2, MGME1, NDUFAF2, OPA3, HJV, PEX19, NDUFAF4, PYGL, NPC1, PDP1, NDUFA8, SDHA, LPIN1, HLCS, MMADHC, HSD17B4, LARS2, PHYH, HSD17B10, PRF1, PYGM, NPHP1, MCEE, PHKA2, PDHX, NDUFS2, NDUFS1, PEX7, NDUFA10, NDUFAF5, IFT43, SCP2, KCNJ11, SARS2, NARS2, PFKM

Column: 12881_2019_753_MOESM1_ESM.xlsx-Sheet1-Unnamed_4
Caption: A total of 396 genes (Additional file **1**)  Table S1. A list of screened genes. (XLSX 18 kb)
Genes (132): SLC35A1, NUS1, TK2, EXT2, SEC63, YARS2, SLC35A3, FKRP, PIGT, PGK1, SLCO1B3, B4GAT1, SLC26A2, CHST8, LFNG, TYMP, SLC7A7, PIGA, B4GALT7, SLC27A5, XYLT1, PGAP2, DSE, STXBP2, POMK, B3GALT6, SLC40A1, TUFM, SLC37A4, SP110, SLC35D1, FKTN, PIGO, SLC22A5, UGT1A8, TFR2, SDHB, SLC25A15, SLC35A2, EXT1, SDHD, PGAP3, PIGM, SRD5A3, PIGV, POGLUT1, B3GLCT, STT3A, GYG2, DPM2, TF, TMEM216, SUCLA2, WDR35, SUCLG1, TCN2, DHDDS, POFUT1, CP, SLC25A13, PGM3, CRPPA, CHSY1, PIGN, WDR19, RBCK1, TIMM8A, SERPINA1, ALG14, B4GALNT1, UGT1A1, SLC25A4, ENO3, FTL, TUSC3, STT3B, GALNT3, PIGW, SLCO1B1, CHST3, MAN1B1, SEC23A, GMPPA, PRKAG2, SMPD1, POMT1, SERAC1, UQCRB, GMPPB, POMT2, TSFM, SEC23B, GFPT1, POMGNT1, TJP2, SLC30A10, UQCRC2, CHST6, UNC13D, TACO1, EOGT, SLC2A2, TMEM70, SLC25A19, B3GAT3, SURF1, TMEM165, PIGL, TRIP11, G6PC3, ALDOA, CHST14, VPS33B, SLC25A3, SLC16A1, ST3GAL3, RXYLT1, STX11, LARGE1, SDHC, PAPSS2, UGT1A10, TRMU, SLC25A20, ALG1, FTH1, UQCRQ, B3GALNT2, POMGNT2, SLC35C1, ST3GAL5, SDHAF1
